Paper: PMC6467893 (part 9 of 9)
Gene lists read by software from the paper's tables and supplementary files (Rummagene). Names were converted to human gene symbols, whatever the organism studied; row order is not kept.

Column: 41467_2019_9762_MOESM15_ESM.xlsx-Fig1d-Unnamed_247
Caption: Patient clinical data (deidentified) were provided in the Supplementary Data **1**  Source Data
Genes (11): ATG9A, CEP290, COL28A1, FHAD1, LOC728392, NME5, PCDHGB1, SETD9, SHQ1, SPAM1, WDR20

Column: 41467_2019_9762_MOESM15_ESM.xlsx-Fig1d-Unnamed_248
Caption: Patient clinical data (deidentified) were provided in the Supplementary Data **1**  Source Data
Genes (12): ABCB5, CLDN25, ENC1, IFT43, IL31RA, MLPH, PBRM1, PCDHGA11, RAB42, RNF34, SRI, TSLIG3B

Column: 41467_2019_9762_MOESM15_ESM.xlsx-Fig1d-Unnamed_249
Caption: Patient clinical data (deidentified) were provided in the Supplementary Data **1**  Source Data
Genes (12): AKR1D1, AP3B1, C17orf107, CCDC92, EMB, FAM221A, PCDHGA10, PLA2G4D, RETREG2, TENT5B, WDR89, ZNF654

Column: 41467_2019_9762_MOESM15_ESM.xlsx-Fig1d-Unnamed_250
Caption: Patient clinical data (deidentified) were provided in the Supplementary Data **1**  Source Data
Genes (10): AHNAK2, CHDH, GLB1L, MTERF2, PCDHGA9, PDLIM4, PPIAL4G, RBP7, SLCO6A1, SRPK2

Column: 41467_2019_9762_MOESM15_ESM.xlsx-Fig1d-Unnamed_251
Caption: Patient clinical data (deidentified) were provided in the Supplementary Data **1**  Source Data
Genes (10): GOLGA6L1, IL17RB, KDF1, PCDHGA7, PLPP1, PPIAL4D, PRRC1, PUS1, SSBP1, TRMT61A

Column: 41467_2019_9762_MOESM15_ESM.xlsx-Fig1d-Unnamed_252
Caption: Patient clinical data (deidentified) were provided in the Supplementary Data **1**  Source Data
Genes (11): ACAD10, GOLGA8G, JMY, LRRC38, MACC1, NGLY1, PCDHGA6, SPAG16, STC2, STX1A, TDRD9

Column: 41467_2019_9762_MOESM15_ESM.xlsx-Fig1d-Unnamed_253
Caption: Patient clinical data (deidentified) were provided in the Supplementary Data **1**  Source Data
Genes (11): AADACL3, ANKRD9, CACNA2D3, CHPF, GLT8D2, PATE3, PCDHGA5, PDE8B, SYPL1, ZNF474, ZNF713

Column: 41467_2019_9762_MOESM15_ESM.xlsx-Fig1d-Unnamed_254
Caption: Patient clinical data (deidentified) were provided in the Supplementary Data **1**  Source Data
Genes (10): AK7, DCP1A, DRC11, EIF4EBP3, IFFO2, KCTD10, PCDHGA4, POU5F2, SRGAP2B, TAC1

Column: 41467_2019_9762_MOESM15_ESM.xlsx-Fig1d-Unnamed_255
Caption: Patient clinical data (deidentified) were provided in the Supplementary Data **1**  Source Data
Genes (10): CARF, GLT8D1, GPR141, IFI27L1, MYOM3, PCDHGA3, PCDHGB4, TAF6, TMEM171, USP44

Column: 41467_2019_9762_MOESM15_ESM.xlsx-Fig1d-Unnamed_256
Caption: Patient clinical data (deidentified) were provided in the Supplementary Data **1**  Source Data
Genes (10): CDC23, CLBA1, KLHDC7A, NBPF6, NHEJ1, PCDHGA2, SLC41A2, TBXAS1, TMEM174, ZKSCAN7

Column: 41467_2019_9762_MOESM15_ESM.xlsx-Fig1d-Unnamed_257
Caption: Patient clinical data (deidentified) were provided in the Supplementary Data **1**  Source Data
Genes (11): ADAM19, FAM124B, LMOD3, LRRIQ1, PCDHGA1, PLD4, POC5, PPIAL4A, TFR2, VWA5B1, VWC2

Column: 41467_2019_9762_MOESM15_ESM.xlsx-Fig1d-Unnamed_258
Caption: Patient clinical data (deidentified) were provided in the Supplementary Data **1**  Source Data
Genes (9): ADSS1, FGF18, METTL25, NPSR1, SEMA3G, STARD4, TM4SF20, TRIP6, UBXN10

Column: 41467_2019_9762_MOESM15_ESM.xlsx-Fig1d-Unnamed_259
Caption: Patient clinical data (deidentified) were provided in the Supplementary Data **1**  Source Data
Genes (11): ARHGEF19, GPHB5, GPHRA, HDAC3, KIF15, MAB21L4, PCDHB15, POTEB, TCHP, TWIST1, WDR36

Column: 41467_2019_9762_MOESM15_ESM.xlsx-Fig1d-Unnamed_260
Caption: Patient clinical data (deidentified) were provided in the Supplementary Data **1**  Source Data
Genes (12): ACOT12, ADAMTS9, CIROZ, COQ5, FXYD6-FXYD2, GLDN, NOXRED1, PCDHB14, PGAP1, PPIAL4C, SQSTM1, UBE2H

Column: 41467_2019_9762_MOESM15_ESM.xlsx-Fig1d-Unnamed_261
Caption: Patient clinical data (deidentified) were provided in the Supplementary Data **1**  Source Data
Genes (11): AGMO, FMN1, H3C13, HVCN1, JDP2, P4HA2, PCBP4, PCDHB13, SOWAHA, TUBA4B, UPP1

Column: 41467_2019_9762_MOESM15_ESM.xlsx-Fig1d-Unnamed_262
Caption: Patient clinical data (deidentified) were provided in the Supplementary Data **1**  Source Data
Genes (11): ABHD6, ARMC9, GRID2IP, HSPB3, ISCA2, PCDHB12, PDIK1L, RUMY2, SHROOM1, SRRM4, VGF

Column: 41467_2019_9762_MOESM15_ESM.xlsx-Fig1d-Unnamed_263
Caption: Patient clinical data (deidentified) were provided in the Supplementary Data **1**  Source Data
Genes (9): ACOT4, ATP6V0E1, CCDC62, COQ10B, LRTM1, PCDHB11, SRARP, SREK1, VIPR2

Column: 41467_2019_9762_MOESM15_ESM.xlsx-Fig1d-Unnamed_264
Caption: Patient clinical data (deidentified) were provided in the Supplementary Data **1**  Source Data
Genes (10): CEP15, EFHD1, H2AC19, KDM2B, PCDHB10, SEMA5A, SLC2A7, SLC38A9, TTC8, ZAN

Column: 41467_2019_9762_MOESM15_ESM.xlsx-Fig1d-Unnamed_265
Caption: Patient clinical data (deidentified) were provided in the Supplementary Data **1**  Source Data
Genes (10): ATG12, CAPS2, CEP120, EIF4H, IFNLR1, KIAA1143, PCDHB9, RUMY4, SPHKAP, TC2N

Column: 41467_2019_9762_MOESM15_ESM.xlsx-Fig1d-Unnamed_266
Caption: Patient clinical data (deidentified) were provided in the Supplementary Data **1**  Source Data
Genes (9): CLIP2, FAM43B, HHATL, OSMR, PCDHB8, SLC24A4, TMEM167A, UNC119B, WNT10A

Column: 41467_2019_9762_MOESM15_ESM.xlsx-Fig1d-Unnamed_267
Caption: Patient clinical data (deidentified) were provided in the Supplementary Data **1**  Source Data
Genes (10): LAT2, MBLAC2, PAQR7, PCDHB7, PTTG1, SLC19A3, SLC25A29, USP30, USP50, WDR48

Column: 41467_2019_9762_MOESM15_ESM.xlsx-Fig1d-Unnamed_268
Caption: Patient clinical data (deidentified) were provided in the Supplementary Data **1**  Source Data
Genes (11): DEGS2, FAM76A, ILKAP, NBPF11, ORAI1, PCDHB6, PDLIM7, SELENOK, TEX9, TMEM161B, WNT2

Column: 41467_2019_9762_MOESM15_ESM.xlsx-Fig1d-Unnamed_269
Caption: Patient clinical data (deidentified) were provided in the Supplementary Data **1**  Source Data
Genes (10): CCDC9B, GPHRB, ITM2C, NREP, PCDHB4, PROK2, RNFT2, SRFBP1, TMEM201, XRCC2

Column: 41467_2019_9762_MOESM15_ESM.xlsx-Fig1d-Unnamed_270
Caption: Patient clinical data (deidentified) were provided in the Supplementary Data **1**  Source Data
Genes (9): FAM222A, MARVELD2, NBPF15, PCDHB3, RNF123, TIPE3, TRIP13, WDR75, YWHAG

Column: 41467_2019_9762_MOESM15_ESM.xlsx-Fig1d-Unnamed_271
Caption: Patient clinical data (deidentified) were provided in the Supplementary Data **1**  Source Data
Genes (10): AKR7L, ARSK, C2CD4B, CNOT8, NSUN3, PCDHB2, RDH12, RHBDD1, RITA1, ZNF3

Column: 41467_2019_9762_MOESM15_ESM.xlsx-Fig1d-Unnamed_273
Caption: Patient clinical data (deidentified) were provided in the Supplementary Data **1**  Source Data
Genes (11): ANKRD13A, AZI2, CCDC112, GSC, HAND1, ING5, OR4M2, PCDHAC1, PMS2, ZKSCAN1, ZNF683

Column: 41467_2019_9762_MOESM15_ESM.xlsx-Fig1d-Unnamed_274
Caption: Patient clinical data (deidentified) were provided in the Supplementary Data **1**  Source Data
Genes (8): CSRNP1, MED7, MIER3, NAV3, PCDHA13, PLCD4, SERPINA12, ZSCAN21

Column: 41467_2019_9762_MOESM15_ESM.xlsx-Fig1d-Unnamed_275
Caption: Patient clinical data (deidentified) were provided in the Supplementary Data **1**  Source Data
Genes (8): CDC20B, GORASP1, HOMER1, PCDHA12, PRIMA1, SHC4, TMEM116, ZNF138

Column: 41467_2019_9762_MOESM15_ESM.xlsx-Fig1d-Unnamed_276
Caption: Patient clinical data (deidentified) were provided in the Supplementary Data **1**  Source Data
Genes (11): ANKRD44, CDCP1, CTXN2, MYOT, PCDHA11, PPIAL4E, PPP1R36, SLC25A34, TENT2, UBE3B, ZP3

Column: 41467_2019_9762_MOESM15_ESM.xlsx-Fig1d-Unnamed_277
Caption: Patient clinical data (deidentified) were provided in the Supplementary Data **1**  Source Data
Genes (8): ADAMTS2, CCDC71, DCP2, PCDHA10, SLC38A6, TMEM169, TMEM263, ZYX

Column: 41467_2019_9762_MOESM15_ESM.xlsx-Fig1d-Unnamed_279
Caption: Patient clinical data (deidentified) were provided in the Supplementary Data **1**  Source Data
Genes (10): AADACL4, MAFK, MARS2, MTRFR, NRG2, PCDHA7, PTGR2, SLC26A6, TARP, ZNF366

Column: 41467_2019_9762_MOESM15_ESM.xlsx-Fig1d-Unnamed_280
Caption: Patient clinical data (deidentified) were provided in the Supplementary Data **1**  Source Data
Genes (10): B3GNT7, CAMKV, CXCL14, DUOXA2, FAM151B, FAM161B, MTERF1, PCDHA6, PRAMEF5, TMEM132C

Column: 41467_2019_9762_MOESM15_ESM.xlsx-Fig1d-Unnamed_281
Caption: Patient clinical data (deidentified) were provided in the Supplementary Data **1**  Source Data
Genes (8): BICDL1, HNRNPCL1, LRRC2, LRRC74A, MACROH2A1, PCDHA5, S100Z, SP140L

Column: 41467_2019_9762_MOESM15_ESM.xlsx-Fig1d-Unnamed_282
Caption: Patient clinical data (deidentified) were provided in the Supplementary Data **1**  Source Data
Genes (9): ADAMTS19, FYCO1, ISM2, ORMDL1, PCDHA4, PRAMEF9, SDSL, TFPI2, WIPF3

Column: 41467_2019_9762_MOESM15_ESM.xlsx-Fig1d-Unnamed_283
Caption: Patient clinical data (deidentified) were provided in the Supplementary Data **1**  Source Data
Genes (9): CCDC125, CCDC51, CEP128, PCDHA3, PRAMEF10, RNF14, ST7, STK11IP, TMEM132B

Column: 41467_2019_9762_MOESM15_ESM.xlsx-Fig1d-Unnamed_284
Caption: Patient clinical data (deidentified) were provided in the Supplementary Data **1**  Source Data
Genes (8): ARHGEF5, CARTPT, FAM131C, GOLGA8B, OSBPL8, PCDHA2, THOC7, TTC7B

Column: 41467_2019_9762_MOESM15_ESM.xlsx-Fig1d-Unnamed_285
Caption: Patient clinical data (deidentified) were provided in the Supplementary Data **1**  Source Data
Genes (11): DRC10, EIF2AK4, GAPT, GARIN2, MOGAT1, NBPF10, PADI6, PCDHA1, SNCAIP, WDR82, ZNF212

Column: 41467_2019_9762_MOESM15_ESM.xlsx-Fig1d-Unnamed_286
Caption: Patient clinical data (deidentified) were provided in the Supplementary Data **1**  Source Data
Genes (7): AGAP1, CMYA5, DRAXIN, NUP155, RTP3, TMEM229B, TRRAP

Column: 41467_2019_9762_MOESM15_ESM.xlsx-Fig1d-Unnamed_287
Caption: Patient clinical data (deidentified) were provided in the Supplementary Data **1**  Source Data
Genes (9): DEPDC4, FZD1, LVRN, OCM, SKIC3, SPATA21, SYNE3, TWIST2, UNC13C

Column: 41467_2019_9762_MOESM15_ESM.xlsx-Fig1d-Unnamed_288
Caption: Patient clinical data (deidentified) were provided in the Supplementary Data **1**  Source Data
Genes (7): ANKRD31, ATRIP, CCDC38, CDC50B, CLINT1, FZD9, PARD3B

Column: 41467_2019_9762_MOESM15_ESM.xlsx-Fig1d-Unnamed_289
Caption: Patient clinical data (deidentified) were provided in the Supplementary Data **1**  Source Data
Genes (10): CATSPER4, CKMT1A, FEM1C, MAD1L1, NICN1, NOPCHAP1, PCDHGA8, SAMD15, SERINC5, TYW5

Column: 41467_2019_9762_MOESM15_ESM.xlsx-Fig1d-Unnamed_290
Caption: Patient clinical data (deidentified) were provided in the Supplementary Data **1**  Source Data
Genes (9): C5orf15, DIS3L2, EML5, MON1A, PCDHA9, SERINC4, TMEM132D, TMEM82, ZNF282

Column: 41467_2019_9762_MOESM15_ESM.xlsx-Fig1d-Unnamed_291
Caption: Patient clinical data (deidentified) were provided in the Supplementary Data **1**  Source Data
Genes (10): C15orf62, CDC42SE2, CUL1, KBTBD8, KIAA0825, NEU4, SLC15A4, TLCD4-RWDD3, TRNP1, ZFYVE16

Column: 41467_2019_9762_MOESM15_ESM.xlsx-Fig1d-Unnamed_292
Caption: Patient clinical data (deidentified) were provided in the Supplementary Data **1**  Source Data
Genes (9): ABHD14B, CD164L2, GPR150, ICA1L, MATR3, NEDD1, NUDT14, TPST1, TRPC7

Column: 41467_2019_9762_MOESM15_ESM.xlsx-Fig1d-Unnamed_293
Caption: Patient clinical data (deidentified) were provided in the Supplementary Data **1**  Source Data
Genes (9): CCDC197, DTWD2, FKBP6, MAML1, NLN, PHGR1, POMGNT2, PRAMEF12, RFTN2

Column: 41467_2019_9762_MOESM15_ESM.xlsx-Fig1d-Unnamed_294
Caption: Patient clinical data (deidentified) were provided in the Supplementary Data **1**  Source Data
Genes (8): AP1S3, CDK13, DCLK3, DELE1, IKBIP, PRAMEF20, SERPINA11, ZNF608

Column: 41467_2019_9762_MOESM15_ESM.xlsx-Fig1d-Unnamed_295
Caption: Patient clinical data (deidentified) were provided in the Supplementary Data **1**  Source Data
Genes (8): ASCL4, EIF3B, JAKMIP2, KCTD16, PRAMEF8, PROX2, SGPP2, UCN2

Column: 41467_2019_9762_MOESM15_ESM.xlsx-Fig1d-Unnamed_296
Caption: Patient clinical data (deidentified) were provided in the Supplementary Data **1**  Source Data
Genes (9): ABTB3, DNAH11, KCTD18, PJA2, PRAMEF18, RNF180, SEMA6A, ZDHHC22, ZNF502

Column: 41467_2019_9762_MOESM15_ESM.xlsx-Fig1d-Unnamed_297
Caption: Patient clinical data (deidentified) were provided in the Supplementary Data **1**  Source Data
Genes (10): ARRDC3, DDX46, FLACC1, PRAMEF17, RFT1, RSPH10B2, SPIC, SREK1IP1, TMED8, TRIM24

Column: 41467_2019_9762_MOESM15_ESM.xlsx-Fig1d-Unnamed_298
Caption: Patient clinical data (deidentified) were provided in the Supplementary Data **1**  Source Data
Genes (8): ANO4, GFPT2, PCDHB16, PLA2G2C, RGMB, SPATA3, TAX1BP1, ZBTB47

Column: 41467_2019_9762_MOESM15_ESM.xlsx-Fig1d-Unnamed_299
Caption: Patient clinical data (deidentified) were provided in the Supplementary Data **1**  Source Data
Genes (9): ACTR8, ALKBH2, ANKRA2, BUD31, CRPPA, RFESD, SLC23A1, TMEM198, TMEM200B

Column: 41467_2019_9762_MOESM15_ESM.xlsx-Fig1d-Unnamed_300
Caption: Patient clinical data (deidentified) were provided in the Supplementary Data **1**  Source Data
Genes (8): CHSY3, CMTM7, FOXN4, GNPDA1, HMHB1, PRAMEF4, SGCE, ZFAND2B

Column: 41467_2019_9762_MOESM15_ESM.xlsx-Fig1d-Unnamed_301
Caption: Patient clinical data (deidentified) were provided in the Supplementary Data **1**  Source Data
Genes (8): CPO, FAM170A, MCCC2, OSBPL10, PRAMEF13, SKAP2, SPPL3, SRA1

Column: 41467_2019_9762_MOESM15_ESM.xlsx-Fig1d-Unnamed_302
Caption: Patient clinical data (deidentified) were provided in the Supplementary Data **1**  Source Data
Genes (8): ANKRD34B, BRI3BP, EPB41L4A, MDH1B, MGAM, PDCD6, SH2D5, SLC25A26

Column: 41467_2019_9762_MOESM15_ESM.xlsx-Fig1d-Unnamed_303
Caption: Patient clinical data (deidentified) were provided in the Supplementary Data **1**  Source Data
Genes (8): AMDHD1, CENPK, EDIL3, FBXO36, MCIDAS, NCMAP, WASL, ZNF501

Column: 41467_2019_9762_MOESM15_ESM.xlsx-Fig1d-Unnamed_304
Caption: Patient clinical data (deidentified) were provided in the Supplementary Data **1**  Source Data
Genes (9): ACTBL2, CERT1, ERAP2, GLIPR1L2, LRRC3B, MTERF4, PLOD3, SLC25A47, SPMIP7

Column: 41467_2019_9762_MOESM15_ESM.xlsx-Fig1d-Unnamed_305
Caption: Patient clinical data (deidentified) were provided in the Supplementary Data **1**  Source Data
Genes (9): ARHGEF28, BAZ1B, FAM174A, GOLGA6L6, GPR62, LDLRAD2, RAD50, RFLNA, UBE2F

Column: 41467_2019_9762_MOESM15_ESM.xlsx-Fig1d-Unnamed_306
Caption: Patient clinical data (deidentified) were provided in the Supplementary Data **1**  Source Data
Genes (8): CEP170B, CLDN12, FAM3D, KIF20A, MTX3, PRAMEF11, SIL1, ZNF664

Column: 41467_2019_9762_MOESM15_ESM.xlsx-Fig1d-Unnamed_307
Caption: Patient clinical data (deidentified) were provided in the Supplementary Data **1**  Source Data
Genes (9): ARAP3, DGKI, G3BP1, HCN1, LYZL4, OTOS, PRAMEF6, TEDC1, TMEM120B

Column: 41467_2019_9762_MOESM15_ESM.xlsx-Fig1d-Unnamed_308
Caption: Patient clinical data (deidentified) were provided in the Supplementary Data **1**  Source Data
Genes (7): AP4M1, CFAP251, COPS9, FBXL17, KLHL40, LHFPL2, SLCO4C1

Column: 41467_2019_9762_MOESM15_ESM.xlsx-Fig1d-Unnamed_309
Caption: Patient clinical data (deidentified) were provided in the Supplementary Data **1**  Source Data
Genes (9): C14orf39, CWC27, FASTKD4, GLT1D1, OR6B3, TICAM2, TRIM71, UQCRHL, YTHDC2

Column: 41467_2019_9762_MOESM15_ESM.xlsx-Fig1d-Unnamed_310
Caption: Patient clinical data (deidentified) were provided in the Supplementary Data **1**  Source Data
Genes (8): ANKAR, CCDC85C, MAST4, MICOS10, SLC30A5, STK17A, TMEM42, TSPAN19

Column: 41467_2019_9762_MOESM15_ESM.xlsx-Fig1d-Unnamed_311
Caption: Patient clinical data (deidentified) were provided in the Supplementary Data **1**  Source Data
Genes (7): APBB3, CENPH, CYTH3, E2F7, FAM117B, IQCF1, PRAMEF7

Column: 41467_2019_9762_MOESM15_ESM.xlsx-Fig1d-Unnamed_313
Caption: Patient clinical data (deidentified) were provided in the Supplementary Data **1**  Source Data
Genes (6): ATP6V1F, PPM1M, RGS7BP, SERPINA9, TNIP1, TXNDC15

Column: 41467_2019_9762_MOESM15_ESM.xlsx-Fig1d-Unnamed_314
Caption: Patient clinical data (deidentified) were provided in the Supplementary Data **1**  Source Data
Genes (8): ASIC3, C3orf49, C5orf63, KANSL1L, MCTP1, PRAMEF19, RACK1, RAD9B

Column: 41467_2019_9762_MOESM15_ESM.xlsx-Fig1d-Unnamed_315
Caption: Patient clinical data (deidentified) were provided in the Supplementary Data **1**  Source Data
Genes (7): BASP1, LRRC72, PHETA1, PMPCB, PRAMEF20, PTCD2, SNTN

Column: 41467_2019_9762_MOESM15_ESM.xlsx-Fig1d-Unnamed_317
Caption: Patient clinical data (deidentified) were provided in the Supplementary Data **1**  Source Data
Genes (6): COX8C, FST, GTF2IRD1, LSMEM2, METTL21A, NDFIP1

Column: 41467_2019_9762_MOESM15_ESM.xlsx-Fig1d-Unnamed_318
Caption: Patient clinical data (deidentified) were provided in the Supplementary Data **1**  Source Data
Genes (8): ASB14, ASPG, CCNYL1, CREB5, GPX8, SLU7, TMTC2, YIPF5

Column: 41467_2019_9762_MOESM15_ESM.xlsx-Fig1d-Unnamed_319
Caption: Patient clinical data (deidentified) were provided in the Supplementary Data **1**  Source Data
Genes (8): PAIP1, PDIA4, PRAMEF22, RAB15, SGO2, SPRY4, TAFA4, TMTC3

Column: 41467_2019_9762_MOESM15_ESM.xlsx-Fig1d-Unnamed_320
Caption: Patient clinical data (deidentified) were provided in the Supplementary Data **1**  Source Data
Genes (7): CATSPERT, CCDC12, NFE2L3, NUDT12, POLR3G, PRAMEF15, ZC3H11D

Column: 41467_2019_9762_MOESM15_ESM.xlsx-Fig1d-Unnamed_321
Caption: Patient clinical data (deidentified) were provided in the Supplementary Data **1**  Source Data
Genes (6): ALDH1L2, CTXN3, PHF14, PPP4R2, RGS14, SLC4A9

Column: 41467_2019_9762_MOESM15_ESM.xlsx-Fig1d-Unnamed_322
Caption: Patient clinical data (deidentified) were provided in the Supplementary Data **1**  Source Data
Genes (8): ATG10, RBAK-RBAKDN, RTL1, SLC12A7, SLC23A3, SLC5A8, UBE3C, ZCWPW2

Column: 41467_2019_9762_MOESM15_ESM.xlsx-Fig1d-Unnamed_323
Caption: Patient clinical data (deidentified) were provided in the Supplementary Data **1**  Source Data
Genes (7): CMC1, FAM131B, PLK2, PPTC7, SLC25A2, TMEM179, TMEM232

Column: 41467_2019_9762_MOESM15_ESM.xlsx-Fig1d-Unnamed_324
Caption: Patient clinical data (deidentified) were provided in the Supplementary Data **1**  Source Data
Genes (9): CCDC63, GPBAR1, HEATR4, IQGAP2, NEK10, SEMA3E, SMIM15, SPATA9, URGCP-MRPS24

Column: 41467_2019_9762_MOESM15_ESM.xlsx-Fig1d-Unnamed_325
Caption: Patient clinical data (deidentified) were provided in the Supplementary Data **1**  Source Data
Genes (6): CCDC60, CMTM8, DOCK4, SEC24A, SLC16A14, TSSK1B

Column: 41467_2019_9762_MOESM15_ESM.xlsx-Fig1d-Unnamed_326
Caption: Patient clinical data (deidentified) were provided in the Supplementary Data **1**  Source Data
Genes (6): ARB2A, CCDC13, CPLX2, HDAC9, PGAM5, PLEKHD1

Column: 41467_2019_9762_MOESM15_ESM.xlsx-Fig1d-Unnamed_328
Caption: Patient clinical data (deidentified) were provided in the Supplementary Data **1**  Source Data
Genes (6): ADGRV1, CCNI2, DNAH10, FAM114A2, PRICKLE2, RAPGEF5

Column: 41467_2019_9762_MOESM15_ESM.xlsx-Fig1d-Unnamed_330
Caption: Patient clinical data (deidentified) were provided in the Supplementary Data **1**  Source Data
Genes (7): BRD8, C14orf180, CFAP20DC, DAW1, GARIN6, PRAMEF14, UTP15

Column: 41467_2019_9762_MOESM15_ESM.xlsx-Fig1d-Unnamed_331
Caption: Patient clinical data (deidentified) were provided in the Supplementary Data **1**  Source Data
Genes (6): CCDC196, ELMO1, KCTD6, TCERG1, TEX44, ZCCHC9

Column: 41467_2019_9762_MOESM15_ESM.xlsx-Fig1d-Unnamed_332
Caption: Patient clinical data (deidentified) were provided in the Supplementary Data **1**  Source Data
Genes (7): ARL13B, BTNL3, CCDC88C, CCER1, MAGI2, PIKFYVE, PSD2

Column: 41467_2019_9762_MOESM15_ESM.xlsx-Fig1d-Unnamed_334
Caption: Patient clinical data (deidentified) were provided in the Supplementary Data **1**  Source Data
Genes (6): ACOT1, HNRNPA0, KLHDC8B, POM121, TIGD1, ZBED3

Column: 41467_2019_9762_MOESM15_ESM.xlsx-Fig1d-Unnamed_335
Caption: Patient clinical data (deidentified) were provided in the Supplementary Data **1**  Source Data
Genes (6): ACOT6, AP5Z1, GFM2, LMAN2, LRRC43, STT3B

Column: 41467_2019_9762_MOESM15_ESM.xlsx-Fig1d-Unnamed_336
Caption: Patient clinical data (deidentified) were provided in the Supplementary Data **1**  Source Data
Genes (6): C2orf69, CYSTM1, DMTF1, GTF2H2C, SPINK5, TCP11L2

Column: 41467_2019_9762_MOESM15_ESM.xlsx-Fig1d-Unnamed_338
Caption: Patient clinical data (deidentified) were provided in the Supplementary Data **1**  Source Data
Genes (7): ABCF2, C2orf72, CENPS-CORT, PDE12, SERF1B, SPZ1, SYNDIG1L

Column: 41467_2019_9762_MOESM15_ESM.xlsx-Fig1d-Unnamed_339
Caption: Patient clinical data (deidentified) were provided in the Supplementary Data **1**  Source Data
Genes (8): CCDC150, DENND6A, GLIPR1L1, MICOS10-NBL1, MUC12, TENT4A, TEX22, TSLP

Column: 41467_2019_9762_MOESM15_ESM.xlsx-Fig1d-Unnamed_340
Caption: Patient clinical data (deidentified) were provided in the Supplementary Data **1**  Source Data
Genes (6): ARPC1B, CADM2, FCHSD1, GTF2H2C_2, POC1B, SOX30

Column: 41467_2019_9762_MOESM15_ESM.xlsx-Fig1d-Unnamed_341
Caption: Patient clinical data (deidentified) were provided in the Supplementary Data **1**  Source Data
Genes (6): ARL4A, HYCC2, MACIR, OTOGL, TPPP, ZNF620

Column: 41467_2019_9762_MOESM15_ESM.xlsx-Fig1d-Unnamed_343
Caption: Patient clinical data (deidentified) were provided in the Supplementary Data **1**  Source Data
Genes (7): AKAP9, ALS2CL, KIF3A, LRRC70, MORN3, RUFY4, SLC25A46

Column: 41467_2019_9762_MOESM15_ESM.xlsx-Fig1d-Unnamed_344
Caption: Patient clinical data (deidentified) were provided in the Supplementary Data **1**  Source Data
Genes (6): ADAMTS6, DUSP28, GAS2L3, RASA4, TMIE, XTBD1

Column: 41467_2019_9762_MOESM15_ESM.xlsx-Fig1d-Unnamed_345
Caption: Patient clinical data (deidentified) were provided in the Supplementary Data **1**  Source Data
Genes (6): AASS, EOGT, ESPNL, KGD4, MGAT4B, SHISAL2B

Column: 41467_2019_9762_MOESM15_ESM.xlsx-Fig1d-Unnamed_353
Caption: Patient clinical data (deidentified) were provided in the Supplementary Data **1**  Source Data
Genes (6): CCT5, FCHO2, HCAR2, KLHL30, SEMA3A, TCAIM

Column: 41467_2019_9762_MOESM15_ESM.xlsx-Fig1d-Unnamed_357
Caption: Patient clinical data (deidentified) were provided in the Supplementary Data **1**  Source Data
Genes (6): COG5, EIF4E3, PLEKHG7, PRRC1, SNORC, TBC1D9B

Column: 41467_2019_9762_MOESM15_ESM.xlsx-Fig1d-Unnamed_358
Caption: Patient clinical data (deidentified) were provided in the Supplementary Data **1**  Source Data
Genes (6): ARHGAP26, IHO1, JMY, OCLN, OR6B2, ZNHIT1

Column: 41467_2019_9762_MOESM15_ESM.xlsx-Fig1d-Unnamed_359
Caption: Patient clinical data (deidentified) were provided in the Supplementary Data **1**  Source Data
Genes (5): DYTN, FSTL4, RILPL1, SEMA3C, ZNF474

Column: 41467_2019_9762_MOESM15_ESM.xlsx-Fig1d-Unnamed_360
Caption: Patient clinical data (deidentified) were provided in the Supplementary Data **1**  Source Data
Genes (6): AGR2, C2orf66, GADL1, MRPS27, POU5F2, PTPRQ

Column: 41467_2019_9762_MOESM15_ESM.xlsx-Fig1d-Unnamed_361
Caption: Patient clinical data (deidentified) were provided in the Supplementary Data **1**  Source Data
Genes (5): ARPC1A, ASB18, ATP10B, C12orf42, TMEM171

Column: 41467_2019_9762_MOESM15_ESM.xlsx-Fig1d-Unnamed_362
Caption: Patient clinical data (deidentified) were provided in the Supplementary Data **1**  Source Data
Genes (5): IL31, N4BP3, SH2B2, TMEM174, ZNF860

Column: 41467_2019_9762_MOESM15_ESM.xlsx-Fig1d-Unnamed_363
Caption: Patient clinical data (deidentified) were provided in the Supplementary Data **1**  Source Data
Genes (5): C12orf75, IGF2BP3, POC5, VWC2L, ZNF445

Column: 41467_2019_9762_MOESM15_ESM.xlsx-Fig1d-Unnamed_364
Caption: Patient clinical data (deidentified) were provided in the Supplementary Data **1**  Source Data
Genes (5): CFAP73, FBXL7, GPR151, SPATA12, YKT6

Column: 41467_2019_9762_MOESM15_ESM.xlsx-Fig1d-Unnamed_365
Caption: Patient clinical data (deidentified) were provided in the Supplementary Data **1**  Source Data
Genes (5): FAF2, STAG3, STARD4, TMEM233, TOPAZ1

Column: 41467_2019_9762_MOESM15_ESM.xlsx-Fig1d-Unnamed_366
Caption: Patient clinical data (deidentified) were provided in the Supplementary Data **1**  Source Data
Genes (5): C3orf62, KMT5A, PPIP5K2, WDR36, ZNF273

Column: 41467_2019_9762_MOESM15_ESM.xlsx-Fig1d-Unnamed_367
Caption: Patient clinical data (deidentified) were provided in the Supplementary Data **1**  Source Data
Genes (5): ACOT12, PPP1R17, PRR21, STIMATE, WWC1

Column: 41467_2019_9762_MOESM15_ESM.xlsx-Fig1d-Unnamed_369
Caption: Patient clinical data (deidentified) were provided in the Supplementary Data **1**  Source Data
Genes (5): ACSL6, AMIGO3, C12orf76, CPSF4, SHROOM1

Column: 41467_2019_9762_MOESM15_ESM.xlsx-Fig1d-Unnamed_370
Caption: Patient clinical data (deidentified) were provided in the Supplementary Data **1**  Source Data
Genes (5): C5orf24, FASTK, JADE2, PRSS56, ZNF662

Column: 41467_2019_9762_MOESM15_ESM.xlsx-Fig1d-Unnamed_371
Caption: Patient clinical data (deidentified) were provided in the Supplementary Data **1**  Source Data
Genes (5): AQP12B, CDHR4, DBF4, LARP1, SREK1

Column: 41467_2019_9762_MOESM15_ESM.xlsx-Fig1d-Unnamed_373
Caption: Patient clinical data (deidentified) were provided in the Supplementary Data **1**  Source Data
Genes (5): CEP120, IQCF2, KDELR2, PLEKHG7, PPWD1

Column: 41467_2019_9762_MOESM15_ESM.xlsx-Fig1d-Unnamed_376
Caption: Patient clinical data (deidentified) were provided in the Supplementary Data **1**  Source Data
Genes (5): DUS4L, MBLAC2, MTREX, NUDT4B, VGLL3

Column: 41467_2019_9762_MOESM15_ESM.xlsx-Fig1d-Unnamed_377
Caption: Patient clinical data (deidentified) were provided in the Supplementary Data **1**  Source Data
Genes (6): D2HGDH, EID3, IQCF3, NNT, NUP42, TMEM161B

Column: 41467_2019_9762_MOESM15_ESM.xlsx-Fig1d-Unnamed_383
Caption: Patient clinical data (deidentified) were provided in the Supplementary Data **1**  Source Data
Genes (5): CCDC112, IQCF6, POU6F2, TNFAIP8, ZBTB42

Column: 41467_2019_9762_MOESM15_ESM.xlsx-Fig1d-Unnamed_389
Caption: Patient clinical data (deidentified) were provided in the Supplementary Data **1**  Source Data
Genes (5): ANKRD63, LIX1, LMTK2, LRRTM2, SYNJ2BP-COX16

Column: 41467_2019_9762_MOESM15_ESM.xlsx-Fig1d-Unnamed_391
Caption: Patient clinical data (deidentified) were provided in the Supplementary Data **1**  Source Data
Genes (6): FAM151B, GOLGA8F, HSPE1-MOB4, PAXIP1, RAI14, SPINK8

Column: 41467_2019_9762_MOESM15_ESM.xlsx-Fig1d-Unnamed_398
Caption: Patient clinical data (deidentified) were provided in the Supplementary Data **1**  Source Data
Genes (5): CMYA5, GXYLT2, OR4F3, SNX13, ZNF605

Column: 41467_2019_9762_MOESM15_ESM.xlsx-Fig1d-Unnamed_406
Caption: Patient clinical data (deidentified) were provided in the Supplementary Data **1**  Source Data
Genes (5): MYZAP, NUDCD3, POC1B-GALNT4, UQCRQ, ZNF717

Column: 41467_2019_9762_MOESM15_ESM.xlsx-Fig2c-d-Fig2c_ADC
Caption: Patient clinical data (deidentified) were provided in the Supplementary Data **1**  Source Data
Genes (35): APC, ARHGEF12, ARID1A, ARID2, ATF7IP, ATM, BRAF, CDKN2A, CTNNB1, CUL3, DOT1L, EGFR, ERBB2, FANCM, KARS1, KEAP1, KLHL5, KRAS, MET, MGA, NF1, NFE2L2, PIK3CA, PPP3CA, PTPRU, RAF1, RB1, RBM10, RIT1, SETD2, SMAD4, SMARCA4, STK11, TP53, U2AF1

Column: 41467_2019_9762_MOESM15_ESM.xlsx-Fig2c-d-Fig2d_SQCC
Caption: Patient clinical data (deidentified) were provided in the Supplementary Data **1**  Source Data
Genes (34): ABL2, ARHGAP35, ARID1A, CD209, CDKN2A, CREBBP, CUL3, ERBIN, FAT1, FBXW7, FRRS1, GK5, GORASP2, HRAS, IBTK, IRF6, KDM6A, KEAP1, LPIN1, NF1, NFE2L2, NOTCH1, NRAS, NSD1, PASK, PIK3CA, PRAG1, PTEN, RASA1, RB1, TP53, TTC13, WWC3, ZNF3
